Gene lists read by software from the paper's tables and supplementary files (Rummagene). Names were converted to human gene symbols, whatever the organism studied; row order is not kept.

Genes (18): TBX5 TKT JAG1 TAB2 NR2F2 ZIC3 ABL1 B3GAT3 DTNA PIGL GATA5 GATA6 CDK13 GDF1 PRKD1 FLT4 ARHGAP31 WDPCP
Column: 41598_2024_83576_MOESM1_ESM.xlsx-Sheet1-input_gene

Paper: PMC11696619
